Paper: PMC13769034
Source: Rummagene, which extracts columns of genes from supplementary tables. Genes are given as human symbols even where the study used another organism, and not in the table's order.

Column: CBIC-27-e70593-s001.xlsx-Golgi_proteome_list-Gene_name
Genes (1807): FAM174A, GALE, MATN3, SGMS2, ALG2, CTSH, SPATA6, BLTP3A, RNASET2, DMBT1, UBN2, HSPE1, C4BPB, TMEM184B, CHST10, CANT1, ASPRV1, LFNG, PIP4K2A, C1QTNF4, RPS6KA5, PGPEP1, ZNF461, LARGE1, GALNT16, SERPINB3, VPS54, SYNGR3, RRAGA, CCL15, ARHGAP32, OGFRL1, HS6ST2, CANX, CHST3, TEDC1, ASIC1, HPS3, SLA2, PASK, RNF122, SYTL5, CORO6, TGOLN2, C3, EPB41L5, CTSL, RPUSD1, RAB1A, UXS1, ACAP1, MARK3, RNF24, REEP5, BAK1, BET1, AMY1C, CYP2D6, UQCRH, AP1S2, NDST1, RHOF, RBM11, SCGB1D2, ZNRF3, SLC4A2, TBC1D14, QARS1, FPR1, APOE, CEMIP2, TGM3, ATP1A1, SCAMP1, MINAR1, GIGYF1, SEC63, KIAA0319L, ATF6, ASB13, CDC42EP1, MPHOSPH9, TMC8, ANKRD52, ENTPD7, SACK1B, PTPRF, EVI2A, GAPDH, YIPF1, VTI1B, FCHO2, WDR88, SEC22B, IGSF9B, CPA4, ANK3, GAL, ADAMTS20, UTRN, SYS1, GPRC5A, MON2, RNFT1, SLC71A1, CCDC186, CEP89, HSPA12A, ARG1, OCIAD1, IL36G, TMEM37, XKR8, RNF157, ITM2B, PEX14, SERPINB4, SNX9, AP1S1, TREM1, TPST1, IRS4, TGFBI, LZTS2, SPSB4, TVP23B, COLEC12, ADAT2, TMEM87B, HMCN1, ST3GAL4, COPG2, ANKRD11, C6orf132, CRNN, TM9SF3, B4GALT2, CPA3, PALM, DAPK2, GPT, EGFL7, YKT6, RNF214, ADD2, AFG3L2, SURF4, POMT1, MDK, B3GNT9, SLC12A2, DENND5A, NIPAL1, BIRC6, RAB11FIP1, CYB5R2, LAMTOR1, JMY, TMX2, GPC6, PROSER3, TNFSF9, SPTAN1, GLE1, IGLL5, DLG5, CRYBG3, FARP1, GLYATL1B, RXYLT1, CLIP2, TMEM115, ZNF318, SPRY1, TCIRG1, C2CD2L, MPO, PEBP1, SND1, OSBPL9, FAM114A2, SPATA25, GDF15, SERPINE2, ERAP2, CTAG1A, GGH, GPX4, EXOC3, TALDO1, UGGT1, WDR44, ENPP2, AKR1B1, CYB5D1, GPR108, CEP55, CBS, MZB1, P3H2, RABL3, CAV1, TNRC6A, COL20A1, KLK7, MTUS1, DSE, NHLH1, SIX5, APBB1, NPTX2, ST3GAL6, SLC6A16, NUCB1, INPP5E, ARHGAP35, CPD, NBAS, NIT2, QPCTL, HLA-B, LYZ, EPHA5, PPP1R13B, QPCT, MAN2A1, PXYLP1, AP1B1, GOLGA8A, NMT2, MAN2A2, ORM2, RBP5, SLC68A1, OSBPL11, GALNT2, FLOT2, EDN1, GLB1, F5, PRDM2, TMEM59, POF1B, NAA11, ERP44, C5AR1, PSMD4, CPA2, PPM1L, RAB2B, SRPRA, UST, GLT8D2, SEMA3C, FAM8A1, PHACTR2, RAB27B, GAB1, CDK15, IL1RN, LRRTM1, FRS2, GAPVD1, LRRC27, KIAA1210, GORASP2, GXYLT2, BANF1, ACSL3, MAN1B1, ADCY6, MAN1A1, FAM199X, ATP6V0D1, AMY2A, ABCC8, TPD52L2, COL18A1, GLT8D1, NRTN, ZDHHC12, STX12, FTL, AMY1A, RPTN, HMOX1, GOSR1, AGPAT4, ARL13B, ITSN1, FNDC3A, CXADR, PSMB6, NSFL1C, HGD, CSTB, TMEM214, TMF1, PPT1, NTF4, CLEC14A, MBTPS1, CEP131, CERT1, FURIN, PIDD1, PRRT4, MAN1A2, PFKP, PTCD2, RAB6D, GABRD, C9orf85, CHST6, ZDHHC7, SELENOP, ST8SIA4, NKX2-1, ANKLE2, ABCD3, SCGB2A2, LRRC63, SLC38A10, SPINT2, B4GALNT3, TMED9, C1orf162, CLCN7, GAK, CEP170B, ZNF526, CHST2, TBC1D10B, RUNDC1, TMEM168, SLC16A13, COPB1, ARFGEF1, ST6GALNAC3, LRRC4, CMC4, SERPINB12, CST2, SPP1, MGAT4B, PCBD2, LTV1, AIG1, RRAGB, ZC3HAV1, ATP6V1G1, FKBP1B, GSKIP, PRPH, GSX1, SPRR3, CCDC8, ADAMTSL5, AKTIP, SLC35C1, MUC7, TP53I11, RAB22A, ALB, CDHR1, GPSM1, UNK, AFG2B, SLC9A1, GALNT11, CBARP, STXBP3, PCDH7, IFT74, TRIP11, GNPTAB, KDELR1, ARSB, MAB21L4, PCOLCE, ACSL4, ASTN1, SLC35H1, MARCO, PCED1B, CCSER2, NKAPL, GOSR2, CPOX, SLC35F3, ZFAND4, AJM1, LRAT, SPPL3, CHPF, RFX2, VANGL2, DDI2, RPGR, MAD2L1, PARD3, NQO2, AMFR, SBSN, FKRP, ANGEL1, SLC19A1, STRN, RAB31, PON2, B4GALT1, KIAA0753, MSH6, NCOA6, SLC35B1, GPHRA, CHPF2, DSCAM, ANXA2, CCN2, MARK2, SLC6A9, TMEM25, AP1G1, FKBP1C, OFD1, TCTN2, HARS1, OAZ2, NECTIN2, CRELD2, ADGRL2, TVP23C, C11orf24, RYR1, CP, C17orf75, PAQR3, B3GNT2, PLBD1, LMAN2L, ACBD5, CEP97, CDC123, PPFIBP1, PRR36, JPH1, EHBP1, B4GALT5, SAMM50, NLGN3, JTB, SH3BP5L, EXTL2, NDRG1, GZMK, GOLM1, INPP4A, SUSD5, HDAC1, PREPL, RAB11FIP5, SLC38A1, BRSK2, POFUT3, CCDC170, POMGNT1, ANGPTL2, NCOR2, VANGL1, CCDC88A, TRAPPC3, ZBBX, SPTBN1, GOLGB1, RNF182, GDI2, NECAB3, KIDINS220, DUOX1, HGS, ANKRD28, TFRC, RASGEF1A, FAM177A1, SPCS1, SLC7A2, TMEM74B, ODC1, TMED1, HS2ST1, PIK3C3, ASCC3, ROBO1, CDSN, KIF14, ACP1, GALNT5, RAB6A, MGAT5, LAMP2, PLEKHA8, CXCL16, SLC9D1, PDIA3, CCDC91, TRAPPC4, TRAPPC8, LMTK2, WDR45B, SYNGR2, RAI14, TMEM86A, WASHC2A, SLC9A8, GTPBP1, GOLT1B, DST, SKP1, S100A9, PRRC1, MARS1, HIVEP1, SCN4A, CASP14, PLPPR3, SCOC, PI4K2A, SLC12A7, NUMB, FUT6, DIPK1A, CPNE6, PEX19, CYP2U1, ZNF18, ATP6V1H, STIM1, SLC35A1, APLP1, RPRD1A, CHSY3, ENO1, AKR1E2, TECR, ARHGAP29, TRIM55, PLOD1, PRKACA, PIGR, FTH1, BAIAP2, ARHGAP21, SLC39A9, ENO3, ZCCHC4, GGA2, CD300C, BST2, SCYL1, DLK1, DDX54, GALNT13, TSPAN31, RFK, PLAU, CLCN5, GORASP1, ATP2B1, NPY, SLC39A14, NIBAN2, ARHGDIA, MPP7, KIAA1549, NDFIP1, RABAC1, TMPRSS11E, MGAT4A, RELL1, IL17RD, FAM89A, PTPN13, FAM114A1, PODXL2, PLPP3, CSPP1, GSTP1, MMP11, TMCO1, CALML4, STRIP2, SEC13, SLC35G2, TBC1D22B, LONP1, PDGFRL, MBOAT4, KLHL20, SSR1, DCD, FAM78B, AKAP12, ATP6V1B2, VAMP4, SNAP29, IPO5, BPNT1, MGAT3, HFM1, SLC20A1, C4A, WWC1, S100A7, ZDHHC5, TUBB2B, TSPAN13, CAVIN4, ZFPL1, GCNT2, CD68, AHNAK2, S1PR2, RAI1, CGREF1, GPRIN1, CCDC126, ORM1, MICB, HSP90B1, CEP85, CKAP4, MTMR4, STX16, BICD2, LMNB1, RELN, PICALM, PSMD11, LHFPL4, PSMG1, SLC43A1, ABCA7, SLC30A6, MAN1C1, CLMN, CD59, FOXK1, SACM1L, PTGS1, ARL5B, MBTPS2, SPTBN2, ARL5A, SCAMP4, CCP110, VAMP8, ETNK1, GOLGA5, DTNB, FAM149A, SLC26A11, RAB6B, FERMT2, NF2, CHI3L1, STMN3, FRMD3, GOPC, CEP192, RET, JAG2, PPT2, COG5, ATP6V0A1, TUBA1B, ROR2, SLAIN2, ERGIC1, SLC35A3, SHLD1, SERPINB1, SCYL2, TRAPPC13, RPS12, ZDBF2, PEX5, TWSG1, FAM171A2, YIPF6, C4orf33, SCG2, PSMB2, PLEKHA7, ERGIC2, POFUT2, RYK, CD99, SPEM2, GCC2, COPB2, VPS13C, ZNF682, UGCG, KIF15, DESI2, NAA60, SCARF1, SLC18B1, ZDHHC16, MTMR3, GGCT, HID1, COPA, ZDHHC21, PGAP2, STAM2, MFAP3, RAB43, APOA1, TCHP, WASHC2C, NCOA7, GALNT8, FDPS, RBM3, TMEM167A, TTR, DEPDC1B, MARF1, XPR1, TANC1, FUT8, CDH15, MLYCD, CDC42BPA, RASSF6, SCLY, MS4A3, ARFGAP1, VGF, FUT4, MYH1, NAP1L1, DNMBP, ARF5, TMEM196, PLD3, GALNT18, CUL5, LTBR, AMIGO2, TXN, INMT, B4GALNT4, COMTD1, CDH9, NPTX1, ANKRD26, ARHGAP1, SYTL2, FAM3C, COPZ1, SPINK5, SLC4A7, GDPD5, WDR6, CSF2RB, STH, B4GALT3, KLK8, SERPINF2, FLG2, CCDC25, DYM, HBB, ARF4, EPB41L3, SLC24A3, ETF1, EPB41L2, APOA2, ARCN1, DNM1L, SEC14L5, SEC16A, PDXDC1, RRBP1, GLMP, CAT, CASD1, LY75, NEO1, TNFRSF17, THAP2, TYMP, PSEN1, GCGR, GCC1, PDE4DIP, ST3GAL3, TRAPPC9, RNF128, APOM, SLC35D4, TMEM53, STRN4, TMEM123, GOLIM4, GRK7, MYRIP, CAPNS1, EYA3, MAN2B1, AP4E1, BROX, FAM228B, NUCB2, SLC35E1, DNASE2, ZNF576, FAM91A1, GSN, PARK7, SLURP1, NAXE, BSDC1, PRAM1, ZDHHC9, MICALL1, TMED10, EFNB2, KPRP, POLR1D, GOLGA4, CD40LG, DSG2, RAB3GAP1, RNF224, SPECC1, CD1E, CPEB4, ITIH2, GALNT3, ZNF75D, CST6, LYSMD3, NAPRT, RNPEP, CD37, EDC3, HLA-DRB1, ARSI, ALDH1B1, SULT1B1, NLRP5, MLLT6, SIGLEC15, SYT15, TXNDC5, C1QBP, RGP1, PLSCR1, APC, SELENOI, SLC36A4, CSTA, ENTPD6, RPL14, R3HCC1L, BPIFA1, STRN3, LGALS3, MTMR14, CALU, SNX29, CALML3, FKBP10, MB21D2, SLC30A1, SNX17, CUTA, GLG1, HSPB2, GLYATL1, MGAT2, PI4KA, LDAH, ERP29, CCDC18, TRAPPC2L, S100A7A, GRN, COG7, GJA1, PCSK5, C2orf80, C5orf15, ATP2C2, LAMC2, SLC6A4, CHRM4, SFT2D3, CCDC68, RHOH, CHSY1, CALML5, S100P, EPB41L1, CD74, LAPTM4B, EXTL3, TIMP1, FKTN, CTNNAL1, APOA4, SEC31A, SERPINA1, SEC23B, COG3, SERPINA12, SMCR8, RIC1, CD36, NFIA, TEX26, YIPF5, CHST11, ABCC1, SAR1A, SOAT1, PPP1R9B, NDST2, ITGB1, ICE1, PRX, DSC2, ZNF564, CHST14, WNT10B, SLC3A2, OCEL1, B4GALT7, AHCYL1, TLE3, UBL4A, NME2, C1GALT1C1, LRBA, BHLHA15, ZCWPW1, KCNJ12, TMEM97, MCTP1, ZDHHC17, CFAP410, GORAB, CTSB, LRIG2, LY6D, ACHE, ST3GAL2, MPIG6B, CHMP7, LSR, SGSH, COPG1, NYNRIN, PMEL, ACP7, YDJC, BLMH, GOLGA2, SNAPIN, APP, PGAP4, GC, HSPA5, MANSC1, AGFG1, EXD2, STX10, RGL1, PRKACB, GOLGA3, DLG1, IL18, WDFY1, SAMD12, HEATR5B, GOLM2, ZDHHC23, EBAG9, SRPRB, SYCE3, KCNF1, SEC23A, BLZF1, TMED7, VPS13B, ZBTB21, NAGPA, TMED4, STX6, B2M, USP6NL, CAPZA1, DNAAF6, TMEM80, CD44, SCAMP2, GALNT6, PIK3R6, CPQ, COMP, ARHGEF10L, EPHX1, WIPI1, SLC39A10, NETO2, CNOT12, TACC1, ADGRF3, FUT7, DENND11, PLCXD3, SERPINB6, USO1, NAV1, ESYT1, TGFB1, SLC35A2, MGST3, HSPA2, ITFG1, OSBP, MAL, PDIA6, USP24, CPE, NAP1L4, FAM241A, KNG1, ZNF208, CHST7, NLRP2, NBR1, UBXN6, LNPEP, AGA, TMED5, FAM3A, EHBP1L1, TFR2, ABI1, SNTB2, TMEM230, DSG3, ABCB6, POC1B-GALNT4, TPST2, ERC1, APLP2, IGFBP7, DISC1, CIMIP5, MPPE1, MLEC, LLGL1, TRIO, TTC28, C1QTNF2, SNAP23, NAPA, JAM3, ARSL, SYNRG, SLC38A2, PLCB3, WRAP73, FBXW4, ITM2C, RAB2A, BSG, SOD1, COG4, ZDHHC11B, POSTN, ST8SIA3, GALNT15, SLC29A3, YIF1A, FUCA1, GOLPH3, RAB7A, SERTAD1, CUX1, GANAB, TSHZ2, FBLN1, ERGIC3, COG2, S100A8, PRKCA, NOVA2, TMEM74, LCN1, TTPAL, NAPG, CLASP2, CIDEB, PLCH1, HPX, FMNL3, AJUBA, UBIAD1, CSTPP1, CTSD, PIGG, NNMT, GFRA1, NCOR1, APOH, AP3B2, SEC24A, BPIFA2, SEMG1, ERO1A, FAM135A, ARFGEF2, GGA3, DEFA1, DVL2, LRRC43, NUP210, KEL, FRMPD2, SERPINB8, TBC1D22A, COG6, UBR4, CHST13, CWF19L1, STOM, RUFY1, DCC, PSD3, OCLN, SALL2, PPP2R3A, EFNB1, GARIN1B, EGFR, OCRL, MAP4K4, CST1, PCDH10, BLOC1S3, EVI5, SPEM1, NHEJ1, ENPP6, CEP83, CTTNBP2NL, GALNT7, DSC1, SEC24C, CDCA3, AKAP5, CIC, ENTPD4, RAB3GAP2, NEU2, SGSM3, KIFC3, NOTCH1, SLC7A5, AKAP1, ACCS, ACBD3, PTDSS1, SPRY4, EXT1, ALMS1, HPCAL1, KTN1, FAM20B, VAPB, RAB18, NT5C, UNC5B, GALNT17, SLC39A11, MAGEA9, PIK3R2, ASB7, MEST, COPE, SMO, RNF125, BORCS6, GLCE, VILL, MAVS, PDGFD, WDR54, ARFGEF3, SLC35E2B, PLEKHH3, SPPL2B, ANXA8, APOD, USP33, ESD, CHID1, SUPT7L, NUMBL, CA6, PDHB, VCP, SLC39A6, UQCRC2, SERPINH1, QSOX1, BCOR, SLC17A1, KARS1, MTDH, FEM1A, PTPN14, TMEM165, PIGQ, ASH1L, ATP6V0A2, PIK3R4, STEAP3, DVL3, PSAP, RCBTB2, SMIM7, NSF, IGF2R, LRP2BP, ARR3, PDE8A, VPS53, B4GALNT1, ATP7B, CSPG5, HOOK2, RASAL2, ANO9, AP1M1, DSTN, FAM219A, RBM20, USP32, NSG2, GALNT10, MRI1, DHX58, BLTP3B, TVP23C-CDRT4, RUSF1, LRRC59, F11R, SSX2IP, ASAP1, SLC5A1, YIF1B, RBP2, SPAG11B, GOLGA8B, SLC27A4, FKBP9, VPS51, CNKSR2, PALM2AKAP2, PHKB, RAPGEF6, TNFAIP2, ARFIP1, CAPG, TM9SF1, FGB, JAG1, ECM1, SCPEP1, ZDHHC11, DUT, SYAP1, SLPI, EXOC3L2, DKK2, RASGRF1, LCK, FIS1, SQSTM1, PNP, BLVRA, ATP13A3, GCNT4, AHSA1, BET1L, DHCR24, PPFIA1, CASP10, RNF212B, TMEM87A, PDGFA, PFDN6, PRR12, PDE4B, REXO2, IFNGR2, RPAP1, ST6GAL1, SPA17, PPP1R37, LMX1A, SCRIB, AKAP9, CLINT1, PKMYT1, TIAM1, GOLGA1, SLC20A2, SLC30A5, TXNL1, KCNRG, GCNT1, SGMS1, NBEA, TMED3, TRIM32, TRAF6, ITIH5, GOLPH3L, GALNT14, MYLK4, TLR5, GSE1, FKBP15, AKT3, HBA1, OSBPL8, WWOX, PSMB3, STMN4, PI4K2B, IRX1, MGAT1, DIAPH3, ABCG1, GALNT4, JCHAIN, ST3GAL1, SEC22C, SLC33A1, SNX31, TNFRSF11B, ERMAP, C6orf58, GNPTG, ARF3, DENND4B, EPHA2, VCAN, PSMA5, JMJD1C, BCL11A, VAMP2, TM9SF4, CLSTN1, OTUD6B, RAB38, TF, FAM171B, TBC1D23, TSLP, SORT1, IFT57, CLU, STX7, LMAN2, SDC4, MPZL3, TET1, DMKN, LAPTM4A, MALRD1, PI4KB, VAPA, TNFRSF19, ZMYND19, PEX6, PRDX2, RHBDD2, SMPD4, FRMD4A, CMTM4, MCFD2, GPR180, MARVELD2, YIPF3, CST5, NPEPPS, CST3, IER3IP1, SDF4, SMCO1, PLEKHA5, TRAPPC3L, ERCC6L, IFITM1, RGPD1, WASHC5, OSBPL10, TUBB6, TMEM132E, B3GNT7, RARRES1, METTL26, DOT1L, DSC3, CLEC2D, MYO1B, SLC35D2, APBA2, PIBF1, MUCL1, CTSG, LYPLA2, PHACTR4, CCPG1, SPINK4, PCNT, PLAAT3, IL26, CCDC138, COL8A2, PKP2, EBP, PTPA, FNDC3B, FGG, B4GAT1, DRAM2, GBA2, DNM3, PRKAR2A, FBXL8, AFTPH, GBF1, SYDE2, ADD3, KDELR2, ZNF25, SEC24B, C1QTNF3, PKP4, IGF2, CEP43, MIF, PTPN1, EEF1B2, MTMR6, LEMD3, VWA5B2, B3GAT3, CYB5A, ATG2B, ERICH5, STK25, DIPK2A, GPR107, NSUN6, GBP4, MUC5B, CACHD1, PCM1, EFHD1, YES1, GALNT1, TUBB2A, NPC2, QSOX2, ZNF569, LMAN1, SEC22A, FKBP2, STAM, TMEM51, SCAMP3, XYLT2, ZG16B, ARL2, HBEGF, TNNT1, WDR11, MBLAC2, AZGP1, ARSA, TMBIM4, PLEKHA3, CLIC1, PPP6R1, SUMO1, B3GALNT2, AMY1B, BAZ2B, CLSPN, CSGALNACT2, KDM2B, STK3, BTG4, C15orf40, SIGLEC11, BPIFB2, WASF2, MACF1, SERPINB5, IKBIP, PANK3, C19orf18, MANEA, LRRC8C, KIRREL1, TSPAN9, B9D2, TM9SF2, TLR4, PRICKLE2, ADAMTS14, ZNF536, CEP350, CEP152, ARFRP1, DTNA, SMG7, COG8, KIAA2013, LINGO4, YIPF4, SALL1, MCM3AP, ASIC4, NOD2, SEC24D, GDF9, EEF1E1, RPLP2, UBB, TYW3, S100A14, UBA52, B3GALNT1, CCDC47, TSPAN3, ZDHHC3, TTF2, PEAK1, DMXL1, NOTCH2, VPS45, JUP, VPS35, SCCPDH, HK2, EFR3A, SYNGR4, TPI1, CCNI, SLC25A11, TMEM176B, BICRA, TULP3, SDAD1, SLC35A5, KMT2D, TCF20, CFAP20DC, ARFIP2, DPH5, NIPA2, PRKAR2B, GASK1B, HACL2, RAB11FIP4, ANKRD40, ADCY2, SUPT5H, SMYD4, SOSTDC1, AMY2B, LGI4, MAPRE1, CDKAL1, ABHD17A, FAM20C, CPS1, TRIM4, CWH43, CCL2, AHSG, TBL1X, LTF, FGA, CLDN20, ZBED5, JAKMIP2, CACNB3, TUBB, SLC6A15, CCDC71L, BGN, GALNT12, FAM107B, CHST12, PLA2G3, GARS1, FLVCR1, NCOA2, NMB, ALDH3A2, APBA1, PLEKHG1, AP1AR, CD1C, LYPD3, ZC3H12C, BPNT2, SNAP47, MASP2, KDELR3, TCN1, CXCL8, GLRX, CALHM5, CLEC16A, ASL, SEC23IP, NAA25, TRAPPC12, RINT1, STT3A, SLC61A1, KCNB2, CKS1B, TRAPPC1, RAB1B, TMED2, P4HB, TANGO6, SLC35B2, RAB6C, SLC35F2, SH3BP2, PCDHA3, EFR3B, KCNJ18, SEPTIN7, PTCH1, RAB15, DNM2, PLEKHA1, RAB24, TMEM130, ZNF609, B4GALT4, ST6GALNAC1, MIMS1, MDH2, KIAA1671, ZC3H6, STK24, YIPF2, ANKHD1-EIF4EBP3, REDIC1, UBN1, RNF121, ATP7A, PAK4, RAB33B, ZDHHC13, GLOD4, SNX6, SLC1A5, FLOT1, AFP, ST6GALNAC4, NLRP7, EMC7, CALM1, CHPT1, GM2A, PSMA2, VAMP3, DICER1, LY6G6C, PGK2, IGFBP1, LGALS3BP, RIPOR1, RNASE7, STARD13, HEPN1, ADD1, B3GALT6, CTNND1, GGA1, BASP1, ANGPTL8, MKRN2OS, CRAT, TMEM181, PIP, NETO1, LACRT, CAND1, IPO8, MANEAL, VTI1A, NIF3L1, FAR2, HM13, FAM171A1, MDFIC, GLIPR1L2, HLA-A, SLC6A8, PSMD1, AFG2A, ARFGAP3, FBN1, SCFD1, PLXNA3, DSG1, ARFGAP2, STRIP1, MTOR, SLC30A7, PRRG4, EMILIN3, PRTN3, VPS13D, CMTM5, SPRYD7, GGN, HHAT, ARL1, SCYL3, CNIH4, DRC4, RPL12, RPN1, GIMAP7, TXNDC15, GCNT3, CES2, CASZ1, CREG1, CPNE8, FKBP1A, ARF1, STX5, CASKIN2, COG1, TJAP1, CD1B, ENTR1, DAD1, MYDGF, TMEM167B, DENND4C, PPP1R15B, HCST, ESYT2, QNG1, KIAA1143, TNPO2, NUDT7, ATP2C1, RGS18, PAM, ERBIN, SLC10A7, SPAG11A, TES, FAM222A, NUP155, CILK1, PPIB, SLC29A1, RER1, LRRC40, DDOST, H2BC17, SNCG, COL16A1, ZNF287, ST8SIA2, C1GALT1, MAPK4, EXT2, TRAF3IP2, SRGN
